Paper: PMC2136209
Source: Rummagene, which extracts columns of genes from supplementary tables. Genes are given as human symbols even where the study used another organism, and not in the table's order.

Column: v1.xml-Table_1-Target
Genes (14): KCNK6, KCNK3, KCNK5, KCNK9, KCNK2, KCNK16, KCNK17, KCNK1, KCNK7, KCNK13, KCNK4, KCNK15, KCNK10, KCNK12
